Paper: PMC8886021
Gene lists read by software from the paper's tables and supplementary files (Rummagene). Names were converted to human gene symbols, whatever the organism studied; row order is not kept.

Column: fcell-10-745883.nxml--Kinase_number; Table1.XLS-S_Table_3-Unnamed_1
Caption: Accession numbers are provided in Supplementary **Table 1**  Summary of full-length protein kinases and peroxisomal targeting validation studies. Protein kinase candidates found to harbor functional PTS1s (from this study and previous studies) and those found in a previous peroxisomal proteome are listed. The table is divided into three parts: protein kinases targeted to punctate structures in onion and co-localized with a peroxisomal marker in tobacco; protein kinases targeted partly to peroxisomes in tobacco and remained undetected in onion; non-peroxisomal targeting in both tobacco and onion, and untested protein kinases that harbor functional PTS1. All candidate full-length cDNAs were either subcloned or cloned N-terminally with EYFP from plasmids provided by ABRC or RICKEN or isolated Arabidopsis total RNA (Supplementary Table 3). Only 4 of 12 protein kinase cDNAs were not retrievedK1K2K3K4K8K13K15K16K5K6K17K19K9K10K11K12K7K14K18
Genes (13): KRT15, KRT9, KRT4, KRT17, KRT19, KRT16, KRT5, KRT14, KRT18, KRT1, KRT10, KRT7, KRT3

Column: Table1.XLS-S_Table_4-Unnamed_2
Caption: Click here for additional data file
Genes (12): KRT19, KRT1, KRT9, KRT4, KRT7, KRT3, KRT5, KRT14, KRT18, KRT17, KRT10, KRT15
